Source: Rummagene, which extracts columns of genes from supplementary tables. Genes are given as human symbols even where the study used another organism, and not in the table's order.

Genes (1180): AATF, ABCC1, ABLIM1, ACD, ACOT9, ACSL3, ADAR, ADGRL2, ADNP, ADNP2, AEN, AFG2A, AFG2B, AFG3L2, AHDC1, AIF1L, AK2, ANKZF1, ANP32A, AP3B1, AP3D1, API5, APOOL, ARB2A, ARGLU1, ARHGEF40, ARID2, ARID4B, ARID5B, ARMCX1, ARMCX2, ARMCX3, ARPC5L, ARVCF, ASPH, ATAD1, ATAD2, ATAD2B, ATAD3A, ATAD3B, ATF1, ATF2, ATF3, ATP1A1, ATP5F1A, ATP5F1B, ATP5F1C, ATP5F1E, ATP5PB, ATP5PD, ATP6V0D1, BANP, BAZ2B, BCAS2, BCKDK, BCL11B, BCL7B, BCL7C, BCLAF1, BCOR, BCORL1, BHLHE40, BMAL1, BMP2K, BMS1, BOP1, BRD1, BRD2, BRD3, BRIX1, BRWD3, BSG, BTAF1, BUD13, BUD23, BZW1, C11orf98, C12orf43, C12orf57, C18orf21, C19orf47, C19orf53, C1D, C1orf174, C1orf21, C1orf35, C1orf52, C3orf38, C5orf24, C7orf25, C8orf33, CAAP1, CACNA2D1, CALM2, CALU, CAPN5, CAV1, CBX4, CCDC102A, CCDC12, CCDC127, CCDC137, CCDC14, CCDC47, CCDC59, CCDC77, CCDC82, CCDC85C, CCDC86, CCDC9, CCDC9B, CCM2, CCN1, CCNL1, CD109, CDC40, CDC42BPA, CDC42EP4, CDH2, CDH4, CDKN2AIP, CDYL, CDYL2, CEBPG, CELF1, CELSR2, CENATAC, CENPV, CENPW, CEP128, CFAP20, CFDP1, CFL2, CGN, CHCHD3, CHD1, CHD2, CHD7, CHD9, CHERP, CHID1, CHLSN, CHST14, CHSY1, CHTOP, CIBAR1, CIC, CIRBP, CIRSR, CISD3, CIZ1, CKMT1A, CLASRP, CLIC1, CLK1, CLK2, CLK3, CLK4, CLPB, CMAS, CMSS1, CNNM3, CNPY2, COBL, COIL, COL11A1, COL12A1, COL1A1, COL5A1, COL6A1, COL6A3, CORO1C, CORO2A, CORO2B, COX5A, COX5B, COX6A1, COXFA4, CRAMP1, CRIPT, CRNKL1, CRTAP, CSNK1G3, CT45A3, CTBP1, CTCF, CTDSPL2, CTNNBL1, CTSA, CWC15, CWC25, CWC27, CWF19L2, CXADR, CYC1, DAP3, DAPK3, DARS2, DBR1, DBT, DDOST, DDX10, DDX18, DDX19A, DDX23, DDX24, DDX27, DDX31, DDX39A, DDX39B, DDX46, DDX47, DDX49, DDX50, DDX51, DDX52, DDX54, DDX56, DENND2B, DGCR8, DHRS2, DHX15, DHX16, DHX29, DHX34, DHX35, DHX37, DHX38, DHX40, DHX57, DHX8, DKC1, DLAT, DLD, DLG5, DLST, DNAJB11, DNAJB12, DNAJC10, DNAJC11, DNAJC17, DNAJC19, DNMT3B, DNTTIP1, DNTTIP2, DOCK7, DPM1, DPY30, DR1, DRAP1, DROSHA, DSG2, DSP, DSTN, DTNA, DUSP11, EBNA1BP2, EEF1A2, EEFSEC, EFHD1, EFHD2, EHD4, EHMT1, EIF1AD, ELAVL2, ELFN1, EMG1, EPHA2, ERBIN, ERI1, ERLIN1, ERO1A, ERP44, ESF1, ESS2, EVA1A, EWSR1, EXOC6B, EXOG, FAM111B, FAM50A, FAM76B, FAM91A1, FAR1, FASTKD2, FAT1, FAU, FBL, FBXL6, FBXO28, FCF1, FGF2, FHL2, FIBP, FLOT1, FLOT2, FN1, FNBP4, FOSL2, FOXK2, FOXP1, FRA10AC1, FRG1, FRMD6, FSAF1, FTSJ3, FUS, FYTTD1, GALNT16, GALNT2, GANAB, GAR1, GAS2L3, GIT2, GLB1, GLG1, GLIPR2, GNA11, GNA12, GNAO1, GNAS, GNG10, GNG12, GNG5, GNL1, GNL2, GNL3, GOLGA7, GOLGB1, GOLIM4, GON4L, GPALPP1, GPATCH1, GPATCH11, GPATCH4, GPATCH8, GPC4, GPC6, GPD2, GPKOW, GPRC5A, GPRIN1, GPX8, GRPEL1, GRSF1, GTPBP10, GTPBP8, GUF1, GZF1, HACD2, HADHA, HADHB, HAPLN1, HASPIN, HAX1, HCFC1, HDGFL2, HEATR1, HEXIM1, HIGD1A, HLTF, HMG20A, HMG20B, HNRNPA0, HNRNPA1, HNRNPA2B1, HNRNPA3, HNRNPAB, HNRNPH3, HNRNPL, HNRNPLL, HNRNPM, HNRNPR, HNRNPU, HNRNPUL1, HNRNPUL2, HOXC13, HS2ST1, HSD17B10, HSPA12A, HSPA9, HSPE1, HSPG2, HTATSF1, HYOU1, IGF2R, IKBIP, ILF3, IMMT, IMP3, IMP4, INF2, INPP5A, IPO5, ISG20L2, ITGA3, ITPR3, ITSN2, JADE1, JADE3, JARID2, JCAD, KANK1, KANK2, KANSL1, KANSL3, KCTD3, KDM2B, KDM5A, KDM6A, KHDRBS3, KIAA1671, KIF1B, KIF7, KIFBP, KIRREL1, KLHDC4, KMT2B, KMT2D, KNOP1, KRI1, KRIT1, KRR1, KTN1, L3MBTL2, L3MBTL3, LAMA5, LAMB1, LAMB2, LAMB3, LAMC1, LAMC2, LARP1, LASP1, LBR, LCOR, LEMD3, LENG1, LENG8, LGALS3, LGALS3BP, LIMCH1, LIN7A, LIN7C, LLPH, LMNB1, LMNB2, LRCH1, LRCH2, LRCH4, LRP1, LRPAP1, LRPPRC, LRRC59, LRRC8C, LRRFIP2, LSM12, LSM14B, LSM8, LSR, LUC7L, LUC7L2, LUC7L3, LUZP1, LYAR, LZTS3, MACF1, MAFK, MAGEA1, MAGEA4, MAGEB2, MAGEC1, MAGI1, MAGOH, MAGOHB, MAK16, MAP4K3, MAP4K4, MARK2, MATR3, MCAT, MCU, MDH2, MEAF6, MED11, MED21, MED22, MED9, MELTF, MEPCE, METTL15, METTL17, MFAP1, MFGE8, MGA, MICU1, MICU2, MIDEAS, MIER1, MIS18BP1, MLF2, MOGS, MPHOSPH10, MPHOSPH6, MPND, MPP2, MPP7, MRGBP, MRM1, MRM2, MRPL11, MRPL13, MRPL14, MRPL15, MRPL16, MRPL17, MRPL19, MRPL20, MRPL22, MRPL24, MRPL27, MRPL3, MRPL37, MRPL38, MRPL39, MRPL4, MRPL40, MRPL43, MRPL44, MRPL45, MRPL46, MRPL47, MRPL48, MRPL49, MRPL58, MRPL9, MRPS10, MRPS11, MRPS14, MRPS15, MRPS17, MRPS18B, MRPS2, MRPS21, MRPS22, MRPS23, MRPS24, MRPS25, MRPS26, MRPS27, MRPS28, MRPS31, MRPS33, MRPS34, MRPS35, MRPS5, MRPS6, MRPS7, MRPS9, MRTO4, MSI1, MSI2, MSL1, MT-CO2, MTCL1, MTDH, MTF2, MTHFD1L, MTHFD2, MTLN, MTNAP1, MTPAP, MTREX, MTX2, MTX3, MYBBP1A, MYCBP, MYCBP2, MYDGF, MYEF2, MYO18A, MYO18B, MYO1B, MYO1E, MYO5B, MYOF, NACA, NAP1L4, NAPG, NAT10, NCBP3, NCOA5, NCSTN, NDUFA13, NDUFA2, NDUFA5, NDUFA6, NDUFA7, NDUFA9, NDUFAB1, NDUFB6, NDUFB9, NDUFS3, NDUFS4, NDUFS8, NDUFV2, NDUFV3, NEGR1, NEMF, NEU1, NEXN, NFYB, NFYC, NGDN, NHERF2, NHP2, NHS, NHSL1, NHSL3, NID1, NIPSNAP1, NIPSNAP2, NKAPD1, NKRF, NKX2-5, NLE1, NME4, NOA1, NOC3L, NOC4L, NOL10, NOL11, NOL12, NOL6, NOL7, NOL8, NOL9, NOM1, NOP10, NOP14, NOP16, NOP2, NOP56, NOP9, NOVA2, NSA2, NSRP1, NSUN5, NT5DC2, NTM, NUCLEOLIN, NUDT16L1, NUMB, NUMBL, NUP155, NUP188, NUP205, NUP210, NUP35, NUP50, NUP54, NUP58, NUP93, NVL, OAT, OCIAD1, OCIAD2, OCLN, OGDH, P3H1, P3H2, P3H3, P4HA1, P4HB, PAK1IP1, PALM, PALM2AKAP2, PALS1, PARP12, PATZ1, PCBD2, PCGF6, PDCD2, PDCD7, PDHA1, PDHB, PDIA3, PDIA4, PDIA5, PDLIM2, PDLIM3, PDLIM4, PEAK1, PGAM5, PGRMC1, PHB1, PHC1, PHC3, PHF1, PHF14, PHF2, PHF20L1, PHF5A, PHF6, PHF8, PHIP, PKP2, PKP3, PKP4, PLD1, PLEK2, PLEKHG3, PLEKHG4, PLOD1, PLOD2, PLRG1, PLS1, PNN, PNPLA6, POM121C, POP1, POP4, POP7, POTEE, PPAN, PPIB, PPIF, PPIH, PPIL1, PPIL2, PPIL3, PPP1R18, PPP1R7, PPP1R8, PPP2R1B, PPP4R2, PPWD1, PRAG1, PRDM10, PRDM15, PRDM2, PRKCSH, PRKRIP1, PRP4K, PRPF18, PRPF31, PRPF38A, PRPF4, PRPF40B, PRPF6, PRPF8, PRR12, PRR14, PRRC2B, PSD3, PSME3IP1, PSPC1, PTBP1, PTBP2, PTBP3, PTPN13, PTPN14, PTPRF, PTRH1, PUF60, PUM3, PURB, PUS1, PWWP2A, PYCR1, PYCR2, QKI, RAB11FIP2, RAB11FIP5, RAB34, RABL3, RALY, RAMAC, RASSF8, RBAK, RBBP5, RBM10, RBM12B, RBM15, RBM15B, RBM19, RBM22, RBM25, RBM26, RBM27, RBM28, RBM3, RBM33, RBM34, RBM39, RBM42, RBM45, RBM5, RBM6, RBMX2, RBMXL1, RCL1, RCN1, RCN2, RCN3, RCOR1, RCOR3, RFTN1, RFX1, RFX5, RGPD5, RIC8A, RIOX1, RLF, RMDN3, RMP64, RNF169, RNPC3, RP2, RPF1, RPF2, RPN2, RPP14, RPP25L, RPP30, RPP38, RPP40, RPUSD3, RRAS, RRAS2, RRBP1, RRP1, RRP12, RRP15, RRP36, RRP7A, RRP9, RSBN1, RSBN1L, RSL1D1, RSPRY1, RSRC1, RYBP, S100A10, SACK1H, SACS, SAFB, SAFB2, SAGE1, SAMD1, SAMM50, SAP30, SAP30BP, SAP30L, SARNP, SART3, SATB2, SCAF11, SCAF4, SCRIB, SDAD1, SDF2, SDF2L1, SDK2, SEMA3C, SENP1, SENP3, SENP7, SERPINE1, SERPINH1, SF1, SF3A1, SF3A2, SF3A3, SF3B1, SF3B2, SF3B3, SF3B4, SF3B5, SF3B6, SFMBT1, SFSWAP, SGPL1, SH3BP4, SHCBP1, SHKBP1, SHMT2, SHROOM2, SHROOM3, SIPA1L1, SIPA1L3, SLC25A13, SLC25A5, SLC39A10, SLC4A1AP, SLC4A7, SLIRP, SLTM, SLX4IP, SLX9, SMNDC1, SMPDL3B, SMTN, SMU1, SNAP23, SNRNP200, SNRNP27, SNRNP35, SNRNP70, SNRPA, SNRPA1, SNRPB2, SNRPC, SNTB2, SNU13, SNX11, SOAT1, SP100, SP110, SP140L, SP3, SPATA20, SPCS2, SPECC1, SPEN, SPG7, SPOP, SPTY2D1, SRBD1, SRCIN1, SREK1, SRFBP1, SRPRA, SRRM2, SRSF1, SRSF11, SRSF3, SRSF4, SRSF6, SRSF7, SRSF9, SSB, SSH2, STAU2, STEEP1, STOM, STOML2, STRBP, STT3B, STXBP6, SUGP1, SUGP2, SUMO2, SUPT20H, SUPT7L, SUPV3L1, SYNCRIP, SYNE1, SYNE3, SYNPO, TADA2B, TADA3, TANC2, TBL1XR1, TBL2, TBL3, TBX3, TCF20, TCF25, TENM2, TENM3, TFAP4, TFB1M, TFRC, TGIF2LX, THAP11, THOC2, THOC3, THOC5, THOC6, TIAL1, TIGD2, TIMM21, TIMM23, TIMM50, TINAGL1, TINF2, TLK2, TLN2, TMED10, TMEM201, TMEM43, TMOD3, TNK2, TNS1, TOE1, TOMM20, TOMM22, TOMM5, TOMM6, TOMM70, TOP3B, TOR1AIP1, TPRN, TPST1, TPST2, TRA2A, TRA2B, TRAF4, TRAF7, TRAIP, TRAP1, TRIM33, TRIM41, TRMT10C, TRMT1L, TRMT2A, TRMT61A, TSLIG3A, TSPYL1, TSPYL2, TSPYL5, TSSC4, TTC14, TUFM, TULP3, TXNDC5, U2AF1, U2AF2, U2SURP, UBAP2L, UBL5, UBN1, UBN2, UBTD1, UGGT1, ULBP3, UQCRB, UQCRC2, UQCRH, UQCRQ, URB1, URB2, USP36, USP42, USP54, UTP11, UTP15, UTP18, UTP20, UTP23, UTP25, UTP3, UTP4, UTP6, UTRN, UXS1, VANGL1, VANGL2, VAPB, VDAC1, VDAC2, VDAC3, VPS72, VRK2, VRK3, VWA8, WAC, WARS2, WDR12, WDR18, WDR3, WDR36, WDR43, WDR46, WDR5, WDR55, WDR59, WDR70, WDR74, WDR75, WDR89, WIZ, XIRP1, XPR1, YEATS2, YEATS4, YJU2, YME1L1, YTHDC1, YTHDF1, ZBTB11, ZBTB17, ZBTB2, ZBTB20, ZBTB24, ZBTB35, ZBTB40, ZBTB9, ZC3H11A, ZC3H13, ZC3H14, ZC3H18, ZC3H3, ZC3H7A, ZC3H7B, ZCCHC10, ZCCHC8, ZCCHC9, ZCRB1, ZDHHC5, ZFC3H1, ZFHX4, ZFP30, ZFP37, ZFP62, ZFP91, ZFR, ZFX, ZHX1, ZKSCAN8, ZMAT2, ZMAT5, ZMYM3, ZMYM4, ZMYND11, ZMYND8, ZNF185, ZNF189, ZNF22, ZNF24, ZNF250, ZNF280C, ZNF280D, ZNF281, ZNF316, ZNF317, ZNF319, ZNF326, ZNF346, ZNF384, ZNF451, ZNF460, ZNF462, ZNF48, ZNF496, ZNF512, ZNF516, ZNF518A, ZNF532, ZNF574, ZNF581, ZNF592, ZNF598, ZNF608, ZNF629, ZNF638, ZNF639, ZNF644, ZNF646, ZNF652, ZNF667, ZNF668, ZNF691, ZNF706, ZNF711, ZNF740, ZNF770, ZNF771, ZNF787, ZNF800, ZNF827, ZNF845, ZNF865, ZNHIT3, ZRANB2, ZRSR2, ZSCAN25, ZSCAN5A, ZZZ3
Column: mmc5.xlsx-Gene_Ontology_Classification-Unnamed_1

Genes (128): ALYREF, ATAD5, BARD1, BAZ1A, BLM, BOD1L1, BRCA1, BRCA2, BRIP1, CCDC88A, CDC45, CDC7, CDK1, CDK2, CDK2AP1, CDK9, CHAF1A, CHAF1B, CHTF18, CHTF8, CLSPN, DBF4, DHX9, DNAJA3, DSCC1, EME1, EXO1, FAM111A, FANCM, FEN1, GINS1, GINS2, GINS3, GINS4, GRWD1, HMGA1, HUS1, IGHMBP2, ING4, ING5, KAT5, KAT7, KIN, LIG1, LIG3, LIG4, LRWD1, MCM10, MCM2, MCM3, MCM4, MCM5, MCM6, MCM7, MRE11, MSH3, NAP1L1, NASP, NBN, NFIB, NUCKS1, NUP98, ORC1, ORC2, ORC3, ORC4, PCLAF, PCNA, POLA1, POLA2, POLB, POLD1, POLD2, POLD3, POLE, POLE2, POLE3, POLE4, POLG, PRIM1, PRIM2, PTMS, PURA, RAD50, RAD51, RAD9A, RBBP4, RBBP6, RBBP7, RBBP8, RBM14, RBMS1, RECQL, RECQL4, RECQL5, RFC1, RFC2, RFC3, RFC4, RFC5, RMI1, RMI2, RPA1, RPA2, RPA3, SDE2, SET, SIN3A, SLBP, SLX4, SMARCAL1, SSBP1, SSRP1, SUPT16H, TEFM, THOC1, TIMELESS, TIPIN, TNFAIP1, TONSL, TOP1, TOP3A, TOPBP1, TWNK, UPF1, WDHD1, WRN, ZNF830
Column: mmc5.xlsx-Gene_Ontology_Classification-Unnamed_2

Genes (161): ABRAXAS1, ACTL6A, ACTR5, ACTR8, ALKBH5, APTX, AQR, ASCC3, ASF1A, BABAM1, BACH1, BCCIP, BRCC3, CCNH, CDC5L, CDCA5, CDK7, CETN2, CGAS, CHD1L, CNOT12, COPS8, CSNK1E, CUL4A, CUL4B, DCLRE1A, DDB1, DDB2, DDX1, DMAP1, DTX3L, EEPD1, EMSY, EPC2, ERCC1, ERCC2, ERCC3, ERCC4, ESCO2, EXD2, FANCD2, FANCI, GTF2H1, GTF2H2C, GTF2H3, GTF2H4, GTF2H5, H2AX, H4C1, HMGA2, HMGB1, HMGB2, HMGN1, INIP, INO80, INO80B, INO80C, INTS3, ISY1, KDM2A, KIF22, MBD4, MCRS1, MDC1, MEN1, MNAT1, MORF4L1, MORF4L2, MPG, MSH2, MSH6, MTA1, MUS81, NFRKB, NHEJ1, NIPBL, NONO, NOP53, NPLOC4, NPM1, NSD2, NSMCE1, NSMCE2, NSMCE3, NSMCE4A, NTHL1, PARP1, PARP2, PARP9, PDS5A, PDS5B, PIAS4, POLR2A, POLR2B, POLR2C, POLR2D, POLR2E, POLR2F, POLR2G, POLR2H, POLR2I, POLR2J, POLR2L, PPIE, PRKDC, PRPF19, PSMD14, RAD18, RAD21, RAD23A, RAD23B, RBM17, RBX1, REXO4, RIF1, RNF113A, RPS27A, RPS3, RUVBL1, RUVBL2, SETD2, SETX, SFPQ, SHPRH, SIRT6, SMARCAD1, SMC1A, SMC3, SMC5, SMC6, SMCHD1, SMG1, STUB1, SUMO1, TAOK1, TCEA1, TP53BP1, TRIM25, TRIM28, TRIP12, TRRAP, UBA52, UCHL5, UHRF1, UIMC1, USP10, USP3, USP7, VCP, WDR33, WDR48, WRAP53, XAB2, XPC, XRCC1, XRCC4, XRCC5, XRCC6, YY1, ZBTB1, ZBTB7A
Column: mmc5.xlsx-Gene_Ontology_Classification-Unnamed_3

Genes (288): ACTB, ACTR6, AEBP2, ANP32B, ANP32E, ARB2A, ARID1A, ARID2, ARID4A, ARID4B, ASH1L, ASH2L, ATAD2, ATF2, AURKA, AURKB, BACC1, BANP, BAZ1B, BAZ2A, BAZ2B, BCOR, BCORL1, BEND3, BMI1, BPTF, BRD1, BRD2, BRD3, BRD4, BRD8, BRMS1, BRMS1L, BRPF1, BRPF3, BUD23, CABIN1, CBX2, CBX3, CBX4, CBX6, CBX8, CCNA2, CCNB1, CDC73, CENPA, CENPC, CENPH, CENPK, CENPN, CENPO, CENPP, CENPQ, CENPT, CENPU, CENPV, CENPW, CHD1, CHD2, CHD3, CHD4, CHD7, CHD9, CHRAC1, CLOCK, CTBP1, CTCF, CTNNB1, CTR9, CXXC1, DAPK3, DAXX, DCAF1, DEK, DNMT1, DNMT3A, DPF2, DPY30, DR1, EED, EHMT1, EHMT2, ENY2, EP400, EPC1, EZH2, FBL, GATAD2B, GTF2B, GTF3C4, H1-0, H1-1, H1-10, H1-2, H1-4, H2AC14, H2AC18, H2AC21, H2AC6, H2AC7, H2AZ1, H2AZ2, H2BC1, H2BC12, H2BC13, H2BC14, H2BC15, H2BC21, H2BC5, H2BC9, H3-3A, H3C1, H3C15, HASPIN, HCFC1, HDAC1, HDAC2, HDAC3, HELLS, HIRA, HIRIP3, HJURP, HLTF, HMG20A, HMG20B, HMGB3, HMGN3, HNRNPC, HNRNPU, HP1BP3, ING2, ING3, ITGB3BP, JADE1, JADE3, JARID2, JMJD1C, JMJD6, KANSL1, KANSL2, KANSL3, KAT2A, KAT6A, KAT6B, KAT8, KDM1A, KDM1B, KDM2B, KDM4A, KDM5A, KDM5B, KDM6A, KMT2A, KMT2B, KMT2D, KMT5C, L3MBTL2, L3MBTL3, LEO1, MACROH2A1, MACROH2A2, MBD1, MBD2, MBD3, MBIP, MCM3AP, MEAF6, MECP2, MIER1, MIS18A, MIS18BP1, MORC2, MRGBP, MSL1, MSL3, MTA2, MTA3, MTF2, NAA40, NAP1L4, NOC2L, NPM3, NSD1, NSD2, NSD3, OGT, OIP5, PAF1, PBRM1, PCGF1, PCGF6, PHB1, PHC1, PHF1, PHF10, PHF2, PHF8, PRDM2, PRKAA1, PRMT1, PTMA, PWP1, RBBP5, RCOR1, REST, RING1, RIOX1, RLF, RNF2, RNF20, RNF40, RRP8, RSBN1, RSF1, RTF1, RYBP, SAFB, SAP30, SAP30L, SART3, SATB2, SETD1A, SFMBT1, SGF29, SIN3B, SKIC8, SKP1, SMARCA1, SMARCA2, SMARCA4, SMARCA5, SMARCB1, SMARCC1, SMARCC2, SMARCD1, SMARCD2, SMARCD3, SMARCE1, SPIN1, SPTY2D1, SRCAP, SRPK1, SUDS3, SUPT4H1, SUPT6H, SUPT7L, SUPV3L1, SUV39H1, SUV39H2, SUZ12, TADA1, TADA2B, TADA3, TAF1, TAF10, TAF12, TAF5, TAF5L, TAF6, TAF6L, TAF9, TAF9B, TBL1XR1, TDRD3, TLK2, TRIM28, TRRAP, TSPYL1, TSPYL2, TSPYL5, UBN1, UHRF1, UIMC1, USP3, USP36, USP7, UTP3, VPS72, VRK1, WAC, WDR5, WDR82, YEATS2, YEATS4, ZBTB1, ZBTB7A, ZMYND11, ZNF462
Column: mmc5.xlsx-Gene_Ontology_Classification-Unnamed_4

Genes (297): AAAS, ACTR1A, ACTR2, ACTR3, AHCTF1, AKAP8, AKAP8L, AKAP9, ALMS1, ANAPC7, ANK3, ANLN, APC, APPL2, ARHGEF2, ASPM, BANF1, BIRC5, BRD7, BUB3, CASP8AP2, CCAR1, CCAR2, CCDC124, CCNB2, CCNK, CCNT1, CCNT2, CCP110, CDC16, CDC20, CDC27, CDCA2, CDCA8, CDH13, CDK11B, CDK5RAP2, CDK5RAP3, CENPE, CENPF, CEP131, CEP135, CEP152, CEP290, CEP63, CEP78, CETN3, CFL1, CHAMP1, CHMP1A, CHMP1B, CHMP2A, CHMP2B, CHMP4B, CHMP5, CIT, CKAP2, CKAP5, CKS2, CLASP1, CLASP2, CLTA, CLTC, CLTCL1, CNOT1, CNOT10, CNOT3, CROCC, CSNK1A1, CSNK1D, CSNK2A1, CSNK2A2, CTDP1, CUL1, CUL2, CUL3, CUL5, DCTN2, DLG1, DSN1, DYNC1H1, DYNLL1, E2F6, ECT2, EIF4E, EIF4G2, EMD, EPB41, EPB41L2, EPS8, ERH, ESCO1, EZR, FAM32A, FBXW11, FLNA, GAS2L1, GIGYF2, GNAI1, GNAI2, GNAI3, GOLGA2, GSPT1, HSP90AA1, IK, INCENP, ING1, INTS13, IQGAP3, IST1, ITGB1, KHDRBS1, KIF14, KIF18A, KIF18B, KIF20A, KIF20B, KIF23, KIF2A, KIF2C, KIF4A, KIFC1, KPNB1, KRT18, LAMTOR1, LAMTOR2, LAMTOR3, LAMTOR4, LAMTOR5, LIN9, LLGL1, LMNA, LZTS1, LZTS2, MAP3K20, MAP4, MAPK1, MAPRE1, MAX, MICAL3, MISP, MKI67, MRPL41, MYH10, MYH9, NCAPD2, NCAPG, NCAPG2, NCAPH, NCAPH2, NDC1, NDE1, NES, NIN, NOLC1, NPAT, NSUN2, NUDC, NUMA1, NUP214, NUP37, NUP43, NUP62, NUP88, NUSAP1, ODF2, P3H4, PAK4, PARD3, PARD6B, PARD6G, PCM1, PCNP, PCNT, PDCD2L, PDCD6IP, PELO, PHB2, PHGDH, PIAS1, PIMREG, PINX1, PLK1, PMF1, PML, PNPT1, POC1A, POC5, POGZ, PPM1G, PPME1, PPP1CA, PPP1CB, PPP1CC, PPP1R12A, PPP1R9B, PPP2CA, PPP2R1A, PPP6C, PRC1, PRCC, PRKACA, PRKAR2B, PRPF40A, PRR11, PSMD13, PSME3, RAB11A, RAB35, RACGAP1, RACK1, RAE1, RALA, RALB, RAN, RBM38, RBM7, RCC1, RCC2, RHOA, RHOB, RPL24, RPL26, RPS27L, RPS6, RRAGA, RRAGC, RRS1, SAC3D1, SACK1D, SEH1L, SENP5, SFN, SGO1, SGO2, SMAD3, SMC1B, SMC2, SMC4, SNX18, SNX33, SNX9, SON, SPC25, SPECC1L, SPOUT1, SPTBN1, SRC, SRSF2, STAG1, STAG2, SUN1, SUN2, SYF2, SYNE2, TAF2, TAOK2, TENT4B, TERF1, TERF2, TEX11, TGFB2, TOP2A, TOP2B, TP53BP2, TPR, TPX2, TRIOBP, TTN, TUBA1A, TUBA1B, TUBA3E, TUBB, TUBB2B, TUBB3, TUBB4A, TUBB4B, TUBB6, TUBB8, TUBG1, TUBGCP2, TXNL4A, TXNL4B, TYMS, UBE2I, UHRF2, USP39, VPS4A, VPS4B, WTAP, YTHDC2, YWHAE, YWHAG, ZFHX3, ZNF16, ZNF207, ZNF318
Column: mmc5.xlsx-Gene_Ontology_Classification-Unnamed_5

Genes (205): ABLIM3, ABT1, AFF4, ARRB2, ASH2L, BAZ2A, BTF3, CAVIN1, CBFB, CDC73, CDK12, CDK8, CEBPB, CEBPZ, CLP1, COL4A2, CPSF1, CPSF2, CPSF3, CPSF4, CPSF7, CREB1, CREB5, CSTF1, CSTF2, CSTF2T, CSTF3, CTR9, DDX21, DDX5, DEK, DIDO1, DRG1, DVL2, EAF1, EGR1, EGR2, ELL, ELOA, ELOB, ELOC, ENY2, EPC1, ESRRA, FIP1L1, FOSB, FOSL1, FUBP3, GTF2B, GTF2E1, GTF2E2, GTF2F1, GTF2I, GTF2IRD1, GTF3C1, GTF3C2, GTF3C3, GTF3C4, GTF3C5, HIRA, HOXC9, ICE1, ICE2, ILF2, INTS1, INTS12, INTS4, INTS6, INTS7, INTS8, INTS9, IWS1, JUN, JUND, KLF5, KMT2A, LEO1, MAFF, MAZ, MBD1, MECP2, MED1, MED14, MED15, MED17, MED18, MED20, MED25, MED31, MED4, MED6, MED7, MED8, MLLT1, MNT, MTERF3, MTERF4, NCBP2, NELFE, NFATC1, NFKB1, NFYA, NIFK, NPM3, NR2C2, NR4A1, NUDT21, PABPN1, PAF1, PBRM1, PCF11, PHAX, PHF3, PHRF1, POLR1A, POLR1B, POLR1C, POLR1E, POLR1F, POLR1G, POLR1H, POLR3C, POLR3D, POLRMT, PPP1R13L, PTMA, PWP1, RBMX, RBPJ, RNMT, RNPS1, RO60, RPRD1A, RPRD1B, RPRD2, RREB1, RSF1, RUNX2, RUNX3, RXRB, SCAF1, SCAF8, SGF29, SKIC8, SMARCA4, SMARCA5, SMARCB1, SMARCD3, SMN1, SNAPC1, SNRPB, SNRPD3, SNRPE, SNRPG, SNW1, SP1, SPIN1, SRRT, SUPT4H1, SUPT5H, SUPT6H, SYMPK, TAF1, TAF10, TAF13, TAF15, TAF1C, TAF1D, TAF3, TAF4, TAF5, TAF5L, TAF6, TAF6L, TAF7, TAF8, TAF9, TAF9B, TARDBP, TBP, TCEANC2, TCERG1, TCOF1, TEAD1, TEAD3, TEAD4, TFAM, TFB2M, TFCP2, THRAP3, TOPORS, TRIM24, TTF1, TTF2, UBTF, USF1, USF2, VEZF1, WWTR1, XRN2, YAP1, YBX1, ZC3H8, ZNF143, ZNF148
Column: mmc5.xlsx-Gene_Ontology_Classification-Unnamed_6

Genes (141): ACTB, ACTR6, ANKRD17, ANP32E, ARID1A, BACC1, BAZ1B, BEND3, BPTF, BRD8, BRMS1, BRMS1L, BUD31, CBX1, CBX2, CBX3, CBX5, CBX6, CBX8, CENPA, CENPB, CENPC, CHD3, CHD4, CHRAC1, CPSF6, CSNK2B, CTNNB1, DDX6, DNMT1, DNMT3A, DPF2, DVL3, EED, EHMT2, EP400, EXOSC10, EXOSC3, EXOSC4, EXOSC5, EZH2, GATAD2A, GATAD2B, GLYR1, H1-0, H1-1, H1-10, H1-2, H2AC18, H2AC21, H2AC6, H2AC7, H2AZ1, H2AZ2, H2BC1, H2BC12, H2BC13, H2BC14, H2BC15, H2BC21, H2BC5, H2BC9, H3-3A, H3-7, H3C1, H3C15, HDAC1, HDAC2, HELLS, HMGB3, HMGN2, HMGN3, HMGN4, HMGXB4, HNRNPC, HNRNPK, HP1BP3, HTRA2, ING2, ING3, JMJD1C, JUNB, KAT2A, KAT6A, KAT6B, KAT8, KDM1A, KDM1B, KMT5C, LEMD2, MACROH2A1, MACROH2A2, MBD2, MBD3, MIS18A, MORC2, MPHOSPH8, MTA2, MTA3, NCOR2, NSD1, NSD3, NUFIP1, OIP5, PELP1, PHC2, PHF10, PHF12, PPP1R10, PSIP1, RING1, RNF2, RNF20, RNF40, RRP1B, RRP8, SALL1, SAP130, SETD1A, SIN3B, SINHCAF, SMARCA1, SMARCA2, SMARCC1, SMARCC2, SMARCD1, SMARCD2, SMARCE1, SRCAP, SS18, SUDS3, SUV39H1, SUZ12, TASOR, TCP1, TMPO, TOX4, TRPS1, UBA1, WDR76, WDR82
Column: mmc5.xlsx-Gene_Ontology_Classification-Unnamed_7

Genes (812): AAK1, ABCD3, ABCF1, ABI1, ABI2, ACADVL, ACIN1, ACO2, ACTC1, ACTG1, ACTN1, ACTN2, ACTN4, ADARB1, ADD1, ADD3, AFAP1, AFAP1L1, AFDN, AGFG1, AGK, AGO2, AGO3, AGPS, AGRN, AHCY, AHNAK, AHNAK2, AHSA1, AIFM1, AIMP1, AIMP2, AKAP1, AKAP17A, AMOT, AMOTL1, AMOTL2, AMPD2, ANKRD11, ANXA2, ANXA5, AP1B1, AP1G1, AP1M1, AP2A1, AP2A2, AP2B1, AP2M1, AP2S1, APP, ARAP2, ARFGAP1, ARHGAP11A, ARHGAP21, ARHGAP23, ARHGAP29, ARHGEF11, ARHGEF17, ARHGEF26, ARHGEF7, ARID4A, ARIH1, ARPC1B, ARPC2, ARPC3, ARPC4, ARPC5, ASNS, ATIC, ATP6V1A, ATP6V1B2, ATP6V1D, ATP6V1E1, ATP6V1G1, ATP6V1H, ATXN2, ATXN2L, AURKA, AURKB, B2M, BAG2, BAG3, BAIAP2, BAIAP2L1, BCAP31, BMI1, BRD4, BRK1, BRPF1, BRPF3, BYSL, C1QBP, C2CD5, C9orf78, CABIN1, CACTIN, CACYBP, CAD, CALCOCO2, CALR, CAMK2D, CAMK2G, CAPRIN1, CAPZA1, CAPZA2, CAPZB, CASC3, CASK, CAVIN3, CBLL1, CCDC50, CCNA2, CCT2, CCT3, CCT4, CCT5, CCT6A, CCT7, CCT8, CD2BP2, CD44, CDC37, CDC42, CDCA7L, CENPH, CENPK, CENPN, CENPO, CENPP, CENPQ, CENPT, CENPU, CEP170, CEP89, CHCHD6, CHP1, CKAP2L, CKAP4, CLINT1, CLOCK, CLPX, CLTB, CLU, CNN3, CNP, COP1, COPA, COPB2, COPE, COPG1, CORO7, CRYAB, CSDE1, CSK, CTBP2, CTNNA1, CTNNAL1, CTNND1, CTTN, CUX1, CWC22, CXXC1, CYFIP1, DAAM1, DAB2, DAG1, DARS1, DAXX, DAZAP1, DBN1, DCAF13, DCAF7, DCP2, DDX17, DDX20, DDX28, DDX3X, DDX41, DDX42, DDX55, DECR1, DHX30, DHX33, DHX36, DIMT1, DIXDC1, DMTN, DNAJA1, DNAJA2, DNAJB1, DNAJB2, DNAJB5, DNAJB6, DNAJC13, DNAJC7, DNAJC8, DNAJC9, DOCK10, DOCK5, DOCK6, DST, DYNLL2, EDC3, EDC4, EEF1A1, EEF1B2, EEF1D, EEF1G, EEF2, EFR3A, EFTUD2, EHD2, EHHADH, EIF1AX, EIF2A, EIF2AK2, EIF2B5, EIF2S1, EIF2S2, EIF2S3, EIF3A, EIF3B, EIF3C, EIF3D, EIF3F, EIF3G, EIF3H, EIF3I, EIF3J, EIF3K, EIF3M, EIF4A1, EIF4A3, EIF4E2, EIF4G1, EIF4H, EIF5, EIF5B, EIF6, ELAVL1, ELF2, ELMO2, ENAH, EPB41L3, EPB41L5, EPN1, EPN2, EPRS1, EPS15, EPS15L1, ERAL1, ERC1, ERLIN2, ETF1, ETV6, EXOC1, EXOC2, EXOC3, EXOC4, EXOC5, EXOC7, EXOSC1, EXOSC2, EXOSC6, EXOSC7, EXOSC8, EXOSC9, EZHIP, FAM120A, FARP1, FARP2, FASN, FBXO11, FBXO38, FCHO2, FGD4, FKBP4, FKBP8, FLII, FLNB, FLNC, FLYWCH1, FMNL1, FMNL3, FMR1, FTH1, FUT8, FXR1, FXR2, G3BP1, G3BP2, GBF1, GCFC2, GCN1, GEMIN4, GEMIN5, GGH, GIPC1, GIT1, GLE1, GLI2, GLS, GNA13, GNB1, GNB2, GNB4, GNL3L, GOSR1, GPC1, GPS2, GRK5, GTPBP4, HACD3, HARS2, HCFC2, HDAC3, HDGFL3, HELZ, HINT1, HIP1, HIP1R, HJURP, HK1, HK2, HMBOX1, HMMR, HNRNPD, HNRNPDL, HNRNPF, HNRNPH1, HNRNPH2, HOMER1, HOMER2, HOMER3, HSBP1, HSD17B4, HSP90AB1, HSP90B1, HSPA1B, HSPA4, HSPA5, HSPA6, HSPA8, HSPB1, HSPD1, HSPH1, IARS1, IFI16, IGF2BP1, IGF2BP2, IL18, IMPDH2, IPO7, IQGAP1, ITPKA, ITPRID2, JUP, KANSL2, KARS1, KCTD10, KDM4A, KDM5B, KHSRP, KIDINS220, KIF5B, KLC2, KLHL7, KPNA1, KPNA2, KPNA3, KPNA4, KRAS, LACTB, LARP4, LARP7, LARS1, LAS1L, LCP1, LDHA, LDHB, LGALS1, LGALS8, LIMA1, LIN28B, LMO7, LONP2, LRRC1, LSG1, LSM1, LSM2, LSM3, LSM4, LSM5, LSM6, LSM7, LTV1, LYN, MAGED2, MAP7D1, MARK3, MBIP, MBNL1, MCM3AP, MDN1, METAP1, MIB1, MICALL2, MIOS, MLLT10, MOV10, MPRIP, MRPL28, MTHFD1, MVP, MYH14, MYL12A, MYL6, MYL6B, MYL9, MYLK, MYO10, MYO19, MYO1C, MYO1D, MYO5A, MYO6, MYO9B, NAA15, NAPA, NCK2, NCKAP1, NDUFV1, NEFL, NF1, NF2, NFKB2, NIP7, NKAP, NKTR, NME2, NME7, NMT2, NOB1, NOC2L, NOL4L, NOP58, NOSIP, NSF, NUFIP2, NUP107, NUP133, NUP153, NUP160, NUP42, NXF1, NXT2, OBSL1, OGT, OPA1, OSBPL10, OSBPL5, OSBPL8, P4HA2, PABPC1, PABPC4, PABPC4L, PACSIN2, PACSIN3, PAFAH1B3, PAICS, PAIP1, PALLD, PAPOLG, PARN, PARP14, PATJ, PATL1, PAXBP1, PCBP1, PCBP2, PDCD10, PDCD11, PDCD5, PDCL3, PDIA6, PDLIM7, PDZD11, PES1, PHLDB2, PICALM, PIK3C2A, PIP4K2A, PIP4K2B, PIP4K2C, PIP5K1A, PKM, PLCD3, PLEC, PLEKHA5, PLEKHA7, PNISR, PNO1, POLDIP3, PPFIA1, PPFIBP1, PPHLN1, PPIG, PPIL4, PPP1R9A, PPP2R5C, PPP4C, PQBP1, PRDX1, PRDX4, PRDX5, PRDX6, PRKAA1, PRKAR2A, PRKCI, PRKRA, PRMT1, PRPF3, PRRC2A, PRRC2C, PSMA1, PSMA2, PSMA3, PSMA4, PSMA5, PSMA6, PSMA7, PSMB1, PSMB4, PSMB5, PSMB6, PSMC1, PSMC2, PSMC3, PSMC4, PSMC5, PSMC6, PSMD1, PSMD11, PSMD12, PSMD2, PSMD3, PSMD6, PSMD7, PSMD8, PTCD3, PTGES3, PTK2, PTPN2, PTRH2, PUM1, PUM2, PXN, PYCR3, PYM1, RAB11FIP1, RAB13, RAB18, RAB1A, RAC1, RAI14, RALBP1, RANBP1, RANBP2, RANBP9, RANGAP1, RAP1A, RAP2B, RAP2C, RARS1, RASAL2, RBFOX2, RBM4, RBM4B, RBM8A, RBMS2, RBMS3, RBP1, REPS1, REST, RHOG, RHOT2, RIOX2, RMDN2, RNF114, RP9, RPAP3, RPL10, RPL10A, RPL11, RPL12, RPL13, RPL13A, RPL14, RPL15, RPL17, RPL18, RPL18A, RPL19, RPL21, RPL22, RPL22L1, RPL23, RPL23A, RPL26L1, RPL27, RPL27A, RPL28, RPL29, RPL3, RPL30, RPL31, RPL32, RPL34, RPL35, RPL35A, RPL36, RPL36A, RPL36AL, RPL37, RPL37A, RPL38, RPL39, RPL3L, RPL4, RPL5, RPL6, RPL7, RPL7A, RPL7L1, RPL8, RPL9, RPLP0, RPLP1, RPLP2, RPN1, RPS10, RPS11, RPS12, RPS13, RPS14, RPS15, RPS15A, RPS16, RPS17, RPS18, RPS19, RPS19BP1, RPS2, RPS20, RPS21, RPS23, RPS24, RPS25, RPS26, RPS27, RPS28, RPS29, RPS3A, RPS4X, RPS5, RPS7, RPS8, RPS9, RPSA, RSL24D1, RTCB, RTRAF, RUNX1, SAMD4A, SAP18, SART1, SBF1, SCOC, SEC13, SEC62, SENP6, SERBP1, SH3PXD2A, SIPA1, SKP1, SLAIN2, SLC3A2, SLU7, SMG6, SMG8, SND1, SNIP1, SNRNP40, SNRPD1, SNRPD2, SNX1, SNX8, SORBS1, SORBS3, SPATS2, SPATS2L, SPIN4, SPTAN1, SPTBN2, SQSTM1, SRGAP2, SRP14, SRP19, SRP54, SRP68, SRP72, SRP9, SRPK1, SRPK2, SRRM1, SRSF10, SRSF5, SRSF8, SSH1, ST13, STAMBPL1, STAU1, STK3, STRAP, STX4, STX5, STXBP2, SUFU, SURF6, SVIL, SYNJ1, TAB1, TADA1, TAGLN2, TASOR2, TAX1BP3, TDRD3, TERF2IP, TGM2, TGS1, THOC7, THY1, TIA1, TJP1, TJP2, TKT, TLN1, TMOD1, TNIK, TNIP2, TNPO1, TNRC6A, TNRC6B, TOLLIP, TOM1, TPI1, TPM1, TPM2, TPM3, TPP2, TRIM26, TRIM27, TRIM56, TRIO, TRIP6, TRMT112, TRPM4, TRUB2, TSNAX, TSR1, TWF1, TXLNA, TXN, TYK2, UACA, UBE2O, UFL1, UNC45A, UPF2, UQCRC1, USP5, UTP14A, VASP, VCL, VIM, VIRMA, WASF2, WBP11, WDR1, WDR11, WWP2, XPO1, XRN1, YARS2, YBX3, YES1, YLPM1, YTHDF2, YTHDF3, YWHAZ, ZBTB14, ZBTB21, ZC3H15, ZC3H4, ZC3HAV1, ZCCHC7, ZFP36L1, ZMYM2, ZNF106, ZNF146, ZNF622, ZNF687
Column: mmc5.xlsx-Gene_Ontology_Classification-Unnamed_8

Genes (6): GINS1, GINS2, GINS4, POLD4, POLE3, RPA3
Column: mmc5.xlsx-iPOND_and_NCC_Comparison-Protein

Genes (213): ABLIM1, ACIN1, ADAR, ADD1, AFDN, AFF4, AHCTF1, AHNAK, ANGPT4, API5, ARGLU1, ARHGEF37, ARID1A, ARID1B, ATAD2, ATAD2B, BANF1, BAZ1A, BAZ1B, BAZ2A, BBX, BCLAF1, CAV1, CBX1, CBX3, CCDC86, CCNL2, CDCA5, CDK1, CDK11B, CDK12, CENPC, CFAP210, CHAF1B, CPAMD8, CSNK2B, CSTF3, CTNNA1, CTNNB1, DBN1, DDX21, DDX23, DDX47, DDX51, DNTTIP2, DRG2, DST, DTX3L, EFHD2, EIF2S2, EIF4A3, EZHIP, FAM13A, FASTK, FHDC1, FOXK1, G3BP1, GINS2, H1-0, H1-1, H1-10, H1-2, H1-4, H2AX, H4C1, HEATR5A, HIRIP3, HMG20A, HMGA1, HMGA2, HNRNPA1, HNRNPA2B1, HNRNPA3, HNRNPC, HNRNPH1, HNRNPK, HNRNPL, HNRNPU, HNRNPUL2, INCENP, INO80B, ITSN2, JUN, JUNB, KAT7, KIF20B, KPNA6, LIG3, LIMA1, LMNA, LMNB1, LMNB2, LRWD1, MATR3, MBD3, MDC1, MIDEAS, MINK1, MIS18BP1, MISP, MKI67, MTDH, MTF2, MYBBP1A, MYEF2, MYH9, MYO18A, NAIP, NCBP3, NES, NEXN, NIFK, NOC2L, NOL7, NOLC1, NOP2, NPM1, NUCKS1, NUCLEOLIN, NUMA1, OR52W1, PARD3, PDCD11, PDS5B, PHRF1, PIK3R2, PKP4, PLEC, PNISR, PNN, PPHLN1, PPIG, PPP1R18, PRP4K, PRPF3, PRPF38A, PRPF38B, RALY, RANBP2, RBM14, RBM15, RBM25, RBM39, RBMX, RBMXL1, RFC1, RMDN3, RNPS1, RPA1, RPL12, RPL14, RPS6, RSL1D1, RUNX1, SAFB, SAFB2, SCAF1, SF3A3, SF3B1, SF3B2, SIPA1L1, SLTM, SMARCA5, SMARCC1, SNW1, SON, SPEN, SPTBN1, SRFBP1, SRRM1, SRRM2, SRRT, SRSF1, SRSF2, SRSF3, SSB, SUMO1, SUPT5H, SYNPO, TCOF1, TERF2, TERF2IP, THRAP3, TJP2, TNRC18, TNS1, TOGARAM1, TOP2A, TP53BP1, TPR, TPX2, TRA2A, TRA2B, TRIP12, TTN, U2AF2, UBE2E2, UMPS, VIM, WDR33, XRCC1, YBX1, YBX3, YTHDC1, ZC3H11A, ZC3H18, ZMYM4, ZNF185, ZNF326, ZNF620, ZNF638, ZNF687, ZZEF1
Column: mmc7.xlsx-Quantified_Phosphosites-Unnamed_2

Genes (207): ABLIM1, ACIN1, ADAR, ADD1, AFDN, AFF4, AHCTF1, AHNAK, ANGPT4, API5, ARGLU1, ARHGEF37, ARID1A, ARID1B, ATAD2, ATAD2B, BANF1, BAZ1A, BAZ1B, BAZ2A, BBX, BCLAF1, CAV1, CBX1, CBX3, CCDC86, CCNL2, CDCA5, CDK11B, CDK12, CENPC, CFAP210, CHAF1B, CPAMD8, CSNK2B, CSTF3, CTNNA1, CTNNB1, DBN1, DDX21, DDX23, DDX47, DDX51, DNTTIP2, DRG2, DST, DTX3L, EFHD2, EIF2S2, EIF4A3, EZHIP, FAM13A, FASTK, FHDC1, FOXK1, G3BP1, GINS2, H1-0, H1-1, H1-10, H1-2, H1-4, H2AX, H4C1, HEATR5A, HIRIP3, HMG20A, HMGA1, HMGA2, HNRNPA1, HNRNPA2B1, HNRNPA3, HNRNPC, HNRNPK, HNRNPL, HNRNPU, INCENP, ITSN2, JUN, JUNB, KAT7, KIF20B, KPNA6, LIG3, LIMA1, LMNA, LMNB1, LMNB2, LRWD1, MATR3, MBD3, MDC1, MIDEAS, MINK1, MIS18BP1, MISP, MKI67, MTDH, MTF2, MYBBP1A, MYEF2, MYH9, MYO18A, NAIP, NCBP3, NES, NEXN, NIFK, NOC2L, NOL7, NOLC1, NOP2, NPM1, NUCKS1, NUCLEOLIN, NUMA1, OR52W1, PARD3, PDCD11, PDS5B, PHRF1, PIK3R2, PKP4, PLEC, PNISR, PNN, PPHLN1, PPIG, PPP1R18, PRP4K, PRPF3, PRPF38A, PRPF38B, RALY, RBM14, RBM15, RBM25, RBM39, RBMXL1, RFC1, RMDN3, RNPS1, RPA1, RPL12, RPL14, RPS6, RSL1D1, RUNX1, SAFB, SAFB2, SCAF1, SF3A3, SF3B1, SF3B2, SIPA1L1, SLTM, SMARCA5, SMARCC1, SNW1, SON, SPEN, SPTBN1, SRFBP1, SRRM1, SRRM2, SRRT, SRSF1, SRSF2, SRSF3, SSB, SUMO1, SUPT5H, SYNPO, TCOF1, TERF2, TERF2IP, THRAP3, TJP2, TNRC18, TNS1, TOGARAM1, TOP2A, TP53BP1, TPR, TPX2, TRA2A, TRA2B, TRIP12, TTN, U2AF2, UBE2E2, UMPS, VIM, WDR33, XRCC1, YBX1, YBX3, YTHDC1, ZC3H11A, ZC3H18, ZMYM4, ZNF185, ZNF326, ZNF620, ZNF638, ZNF687, ZZEF1
Column: mmc7.xlsx-Quantified_Phosphosites-Unnamed_103

Genes (50): AHCYL1, AMOTL2, ATF2, CCNT1, CDC45, CEP131, CEP78, CHLSN, CIC, CSK, DOCK5, ECT2, EDF1, GIGYF2, GIT1, GNL1, HES1, KIF14, LBR, LIN9, MARK2, MRPS11, MYOF, NCAPH2, NF2, NIPSNAP1, NR4A1, PCNA, PDCL3, PSMD11, PTK2, PXN, RALA, RASAL2, RECQL4, RNF114, SEPTIN7, SQSTM1, SSBP1, STXBP6, TASOR2, TFRC, TLK2, TOPBP1, TRIO, TSLIG2, TUBB8, WASF2, ZNF319, ZNF770
Column: mmc8.xlsx-Genes_selected_for_siRNA_screen-Gene_name

Genes (69): ABRAXAS2, AHCYL1, AMOTL2, ATF2, ATRX, BOD1L1, BRIP1, CCNT1, CDC45, CDKN1A, CEP131, CEP78, CHLSN, CIC, CSK, DOCK5, ECT2, EDF1, FANCA, FANCD2, FBH1, FEN1, GIGYF2, GIT1, GNL1, HES1, KIF14, LBR, LIG1, LIG3, LIN9, MAD2L2, MARK2, MRPS11, MYOF, NCAPH2, NF2, NIPSNAP1, NR4A1, PCNA, PDCL3, PSMD11, PTK2, PXN, RAD51AP1, RAD52, RALA, RASAL2, RECQL4, REV1, REV3L, RIF1, RNF114, SEPTIN7, SQSTM1, SSBP1, STXBP6, TASOR2, TFRC, TLK2, TOPBP1, TRIO, TSLIG2, TUBB8, VHL, WASF2, XRCC1, ZNF319, ZNF770
Column: mmc9.xlsx-Cherry-pick_siRNA_Library_Plate-Unnamed_4

Paper: PMC11889381
